Paper: PMC6785441
Gene lists read by software from the paper's tables and supplementary files (Rummagene). Names were converted to human gene symbols, whatever the organism studied; row order is not kept.

Column: MGG3-7-e00919-s001.docx-1-Gene
Caption: SpO2, SBP, DBP, MAP or smoking and drinking history at sea level (Supplemental Table **S1**)  Click here for additional data file
Genes (12): ACE, ANGPTL4, EDN1, EGLN3, EPAS1, HIF1A, HIF1AN, HMOX2, NOS3, PPARA, SLC6A4, VEGFA

Column: MGG3-7-e00919-s001.docx-2-Genes
Caption: SpO2, SBP, DBP, MAP or smoking and drinking history at sea level (Supplemental Table **S1**)  Click here for additional data file
Genes (13): ACE, ANGPTL4, EDN1, EGLN1, EGLN3, EPAS1, HIF1A, HIF1AN, HMOX2, NOS3, PPARA, SLC6A4, VEGFA
